Paper: PMC5308727
Source: Rummagene, which extracts columns of genes from supplementary tables. Genes are given as human symbols even where the study used another organism, and not in the table's order.

Column: oncotarget-07-62292.nxml--Gene
Caption: of cDNA template, 0.5 μl (20 μM) of the forward and reverse primers and **1**  Oligonucleotide sequencesAGO2ß-ActinDGCR8DicerDroshaXPO1XPO5XPO5-genomic
Genes (5): AGO2, DGCR8, DICER1, XPO1, XPO5
